Paper: PMC9498751
Gene lists read by software from the paper's tables and supplementary files (Rummagene). Names were converted to human gene symbols, whatever the organism studied; row order is not kept.

Column: healthcare-10-01784.nxml--Gen
Caption: In **Table 5**  Results of the disease–gene association in each of the rare diseases studied according to the target gene of the selected potential drugNR0B10.3380.263VEGFAATMBRAF0.602ABCC9
Genes (5): ABCC9 ATM BRAF NR0B1 VEGFA
